Paper: PMC4608769
Gene lists read by software from the paper's tables and supplementary files (Rummagene). Names were converted to human gene symbols, whatever the organism studied; row order is not kept.

Column: pgen.1005590.s014.xlsx-Judged_not_mito-Common_name_or_Sc_ortholog
Caption: regulon in C. albicans. The data used to produce this chart is shown in **S4 Dataset**  Functional analyses of the C. albicans mitochondrial mRNA regulon of putative Puf3 targets.(XLSX)  Click here for additional data file
Genes (7): BTAF1 DIS3 DNAI7 DUS1L EDF1 RO60 SOD3

Column: pgen.1005590.s011.xlsx-Genes_with_Puf3_motif-Common_name
Caption: in suspension, 162 are annotated to the GO term “Mitochondrion” (p = 1.40E-10, FDR≈0) (**S1 Dataset**)  Analyses of genes down-regulated in C. albicans biofilms.The biofilm dataset was from [14].(XLSX)  Click here for additional data file
Genes (19): ABCC4 COQ5 COX10 COX15 COX18 LPAR4 MRPL1 MRPL19 MRPL24 MRPL39 MRPS5 OXA1L RO60 TIMM21 TIMM22 TIMM44 TIMM50 TIMM9 UQCC1

Column: pgen.1005590.s012.xlsx-Conserved_198_targets-Sc_Gene
Caption: map an additional 2006 3′ UTRs, beyond the annotations published by Bruno et al (**S2 Dataset**)  Bioinformatic analyses of 3′ UTRs and Puf3 binding sites.The C. albicans PATseq data is from this study and described in Materials and Methods. The S. cerevisiae PAT-seq data is from [41].(XLSX)  Click here for additional data file
Genes (100): ABCC4 ALG10 ATP23 ATPAF1 ATPAF2 CCT6A CHCHD4 CHCHD7 CMC1 CMC2 COA3 COQ5 COQ8A COX10 COX11 COX16 COX18 COX20 DNAI7 EARS2 EFHD1 EMID1 ERBB2 FMC1 FTH1 HSPE1 IBA57 ISM1 LSM4 LYRM4 MOB2 MRPL1 MRPL10 MRPL11 MRPL12 MRPL13 MRPL15 MRPL16 MRPL17 MRPL20 MRPL22 MRPL23 MRPL24 MRPL27 MRPL28 MRPL3 MRPL32 MRPL33 MRPL35 MRPL36 MRPL37 MRPL38 MRPL39 MRPL4 MRPL42 MRPL44 MRPL49 MRPL50 MRPL51 MRPL9 MRPS12 MRPS16 MRPS17 MRPS28 MRPS35 MRPS5 MRPS9 MST1 MTF2 MTG2 MTM1 MTO1 NAT2 NQO1 OPA1 OXA1L PDSS1 PET100 PET117 PHB1 PIM1 PMPCA RPS6KA5 SCO1 SEPTIN9 SPATA31A7 SUPV3L1 TIMM10 TIMM13 TIMM17A TIMM22 TIMM44 TIMM8A TIMM9 TOMM20 TOMM22 TOMM6 TOMM7 TRIAP1 XPNPEP3

Column: pgen.1005590.s012.xlsx-Conserved_198_targets-Ca_Gene
Genes (38): ALG10 CCT6A CHCHD4 COQ5 COX11 DNAI7 FTH1 MOB2 MRPL10 MRPL27 MRPL3 MRPL33 MRPL37 MRPS9 MST1 MTG2 MTM1 MTO1 NAT2 PET100 PIM1 PMPCA RPS6KA5 SCO1 SEPTIN9 SUPV3L1 TIMM10 TIMM13 TIMM17A TIMM22 TIMM44 TIMM8A TIMM9 TOMM20 TOMM22 TOMM6 TOMM7 WWP2
